Paper: PMC12732987
Gene lists read by software from the paper's tables and supplementary files (Rummagene). Names were converted to human gene symbols, whatever the organism studied; row order is not kept.

Column: ijms-26-11837.nxml-Table_2-Variable
Genes (15): ARID1B, BARD1, ERBB3, FAT1, HR, MDC1, MYCN, NTRK3, PIK3CA, PRKDC, RECQL4, SPEN, SPTA1, TP53, ZFHX3
